Source: Rummagene, which extracts columns of genes from supplementary tables. Genes are given as human symbols even where the study used another organism, and not in the table's order.

Genes (8): FGF18 MMP3 GAPDH MMP13 TP53 COL2A1 COL1A1 SOX9
Column: 12951_2025_3103_MOESM1_ESM.docx-0-Gene

Paper: PMC11753171
